Paper: PMC13598681
Gene lists read by software from the paper's tables and supplementary files (Rummagene). Names were converted to human gene symbols, whatever the organism studied; row order is not kept.

Column: v1.xml-TABLE_1-UB_up_and_UA_down
Genes (6): BEAN1 EPB41L1 ESYT1 GOT1 JPH1 PCSK9

Column: JCSM-17-e70385-s001.docx-0-Gene
Genes (7): FGF9 ICAM5 IL17B MYMX PANX1 PTGS1 RPS18

Column: JCSM-17-e70385-s001.docx-1-Common_Down_n_162
Genes (20): AHRR BEST2 CALCRL CAMKK1 CAPN6 CD79B COL23A1 DKK3 ELN GPR137B HOXC8 JARID2 LTBP1 LTF NTN4 RPS6KA2 SCN4A SDK2 SLC12A2 TP63

Column: JCSM-17-e70385-s001.docx-1-Common_Down_n_162_1
Genes (21): BMF CARMIL1 CCDC80 CECR2 DMC1 GRK3 KCNK2 NKAIN1 NKAIN4 OCA2 OLFM2 PALMD PIK3IP1 PTGS1 SGCG SLCO4A1 ST8SIA5 STMN2 TGFB1 TRIM9 YPEL3

Column: JCSM-17-e70385-s001.docx-1-Common_Down_n_162_2
Genes (20): BMP4 CHD6 EXOC2 FAM124B LHX4 MANSC1 NAMPT NEK6 NFE2L2 P2RX1 PCDHB10 PLCD4 PODXL2 RARRES2 REEP6 SACK1E SH3D19 ST3GAL4 STC2 TGFBI

Column: JCSM-17-e70385-s001.docx-1-Common_Down_n_162_3
Genes (21): ARMC9 CD101 CDKN1C CYP1B1 FBXL16 FGFBP2 FGL2 FXYD6 GNAI1 HECW2 IER3 ITGA11 KANK4 LUM MYLK3 NECAB3 NPAS1 PTGFRN RFTN1 SHISAL1 STAT5A

Column: JCSM-17-e70385-s001.docx-1-Common_Down_n_162_4
Genes (20): ABI3BP ACAN ADRA2A ANK3 APCDD1 ART3 CLSTN2 DPYSL4 DPYSL5 ELMO1 GDPD5 ITPR1 KIAA1755 PDE1C PID1 PRDM15 RNF157 SECTM1 SLC43A1 SLC44A3

Column: JCSM-17-e70385-s001.docx-1-Common_Down_n_162_5
Genes (21): ADCY9 ARHGEF3 IGFN1 IL6R LRRC2 MIDN NPAS2 PKNOX2 PLCD3 PLEKHA7 PTPN13 RFTN2 SNED1 TCP11L2 TIPARP TMEM100 TPRA1 UGT2B7 YEATS2 ZNF608 ZNF704

Column: JCSM-17-e70385-s001.docx-1-Common_Down_n_162_6
Genes (21): CD7 CSRP2 EXOC3L1 FAM20C FAM43A FZD9 GLIS1 LRRC14B MAFA MAFF MYADML2 PRKAR1B RARG RPRM SLC38A3 SLC9A9 TCIM TMEM119 TMTC2 TNFAIP2 UBALD2

Column: JCSM-17-e70385-s001.docx-1-Common_Down_n_162_7
Genes (13): CACNA1H COL15A1 GPX3 ITSN1 MAML3 MYBPC1 PDGFA PLXNB3 PSG1 RAB7B RBM20 SELENOP SMIM3

Column: JCSM-17-e70385-s001.docx-1-Common_Up_n_18
Genes (18): ABHD2 ANLN ANXA1 ATP2B1 CDC6 CDKN2B CYRIA DIPK2A FILIP1L GGH KRT80 MYBL1 MYLK OGFRL1 PDLIM4 RND2 RNF217 SHD
